Paper: PMC7042265 (part 2 of 3)
Source: Rummagene, which extracts columns of genes from supplementary tables. Genes are given as human symbols even where the study used another organism, and not in the table's order.

Column: 41467_2020_14483_MOESM7_ESM.xlsx-exex_eQTL_sup_3-gene_ID
Caption: Supplementary Data 4
Genes (2018): AADAT AAK1 AARS1 ABCA1 ABCA2 ABCA8 ABCC9 ABCF1 ABHD12B ABHD17A ABI3BP ACACB ACADM ACAT2 ACBD5 ACHE ACSL3 ACSS1 ACTL6B ACTN2 ACTN4 ACTR2 ADAMTSL3 ADCY3 ADD1 ADGRB3 ADGRG1 ADGRL1 ADGRL3 ADGRV1 AFDN AFF4 AFG2A AFG3L2 AFMID AFTPH AGAP6 AGFG1 AGGF1 AGL AGO1 AGO3 AGPAT3 AGPS AGT AHCYL1 AHI1 AIDA AIF1L AK4 AKAP11 AKAP13 AKAP9 AKR1B1 AKR1C1 ALDH1A1 ALDH3A2 ALDH6A1 ALDH7A1 ALDOA ALDOC ALOX5AP ALS2 AMFR AMMECR1L AMPD3 AMPH AMZ2 ANAPC1 ANK2 ANKRD12 ANKRD18A ANKRD26 ANKRD28 ANKRD36 ANKRD36B ANKRD36C ANKRD55 ANKRD6 ANKS1A ANKS1B ANKS3 ANKS6 ANLN ANO3 ANO5 ANO6 ANO8 ANOS1 ANP32E ANTXR1 ANXA1 ANXA11 ANXA5 AP1AR AP1B1 AP2A1 AP2B1 AP2M1 AP2S1 AP3D1 AP3S2 APBA1 APLP2 APOC1 APP APPBP2 APPL2 ARAP2 ARFGEF1 ARFGEF3 ARFIP2 ARHGAP20 ARHGAP26 ARHGAP35 ARHGEF10 ARHGEF11 ARHGEF12 ARHGEF4 ARHGEF6 ARHGEF7 ARID2 ARIH2 ARL1 ARL17A ARL17B ARMC8 ARNT ARNT2 ASAP1 ASB13 ASCC2 ASIC2 ASPA ASPH ASPSCR1 ASRGL1 ASS1 ASTN2 ATAD1 ATAD2B ATF6B ATG12 ATG2B ATG7 ATG9A ATIC ATM ATMIN ATN1 ATP10D ATP11A ATP13A2 ATP13A3 ATP13A4 ATP1A1 ATP1A2 ATP1A3 ATP1B3 ATP2B2 ATP2B4 ATP2C1 ATP5PB ATP5PF ATP5PO ATP6V0A1 ATP6V0B ATP6V1E1 ATP6V1G1 ATP8A1 ATP9A ATPAF2 ATRN ATXN7L1 AXL AZIN1 B3GLCT BABAM2 BACE1 BACH1 BAG6 BAP1 BAZ2B BBX BCAP29 BCAP31 BCAS1 BCAS3 BCAT1 BCCIP BCKDHB BCLAF1 BCO2 BECN1 BEND6 BEX1 BIN1 BIRC6 BLTP1 BLTP2 BMPR1A BMPR2 BPTF BRCC3 BRK1 BROX BRSK2 BRWD1 BSPRY BUD31 BZW1 C19orf53 C1QBP C1orf54 C2CD2 C2CD5 C2orf80 C3 C4A C4B C6orf141 C8orf76 C9orf78 CA14 CABIN1 CABLES1 CACNA1A CACNA1C CACNA1I CACNA2D1 CACNA2D3 CACNB2 CADPS2 CALD1 CALR CAMK1D CAMK2A CAMK2B CAMK2D CAMKK1 CAMKK2 CAMSAP1 CAMTA2 CANX CAP2 CAPN2 CAPN7 CARM1 CARMIL1 CAST CAT CBFB CBL CBLL1 CC2D1B CCDC112 CCDC125 CCDC146 CCDC25 CCDC30 CCDC32 CCDC43 CCDC47 CCDC7 CCDC88A CCDC93 CCM2 CCNC CCND1 CCNE2 CCNI CCNK CCNT1 CCNT2 CCP110 CCT2 CCT4 CCZ1 CCZ1B CD22 CD302 CD46 CD81 CDC16 CDC40 CDC42BPA CDC42BPB CDC50A CDC73 CDH2 CDH23 CDH4 CDH8 CDIPT CDK12 CDK20 CDK5RAP2 CDKL5 CDO1 CEBPZOS CELF1 CELF2 CENATAC CENPC CEP104 CEP112 CEP128 CEP170 CEP192 CEP20 CEP290 CEP295 CEP350 CEP43 CEP78 CEP85L CERS4 CERS6 CFAP20 CFAP263 CHCHD2 CHD2 CHD3 CHD4 CHD6 CHD7 CHIC1 CHM CHN1 CHORDC1 CHRDL1 CHST1 CIRSR CIZ1 CKAP5 CKMT1A CKMT1B CLASP1 CLASP2 CLCC1 CLCN6 CLDN1 CLIP1 CLIP4 CLK3 CLNS1A CLOCK CLPB CLPP CLPTM1 CLSTN1 CLTB CLTC CLUH CMSS1 CNKSR2 CNOT1 CNOT10 CNOT11 CNOT3 CNTFR CNTLN CNTNAP3 COBL COG3 COG4 COG5 COG6 COG7 COL9A3 COLEC12 COMMD7 COPB1 COPB2 COPG2 COPS6 COPZ1 COQ3 COQ9 COX6C CPD CPEB4 CPLANE1 CPNE1 CPNE2 CPNE4 CPNE5 CPNE6 CPSF6 CPVL CRABP1 CRAT CRBN CREB3 CREBBP CRISPLD1 CRLS1 CRMP1 CRNKL1 CRTC3 CRYL1 CRYZL1 CSDE1 CSF1R CSGALNACT2 CSMD3 CSNK2B CSPP1 CSRP1 CSRP2 CTCF CTIF CTNNA2 CTNNA3 CTPS1 CTR9 CTSL CTTN CUL1 CUL4A CUTC CWC15 CWC22 CXCL16 CXorf38 CYFIP2 CYLD CYP27A1 CYSTM1 CYTH1 DAAM1 DAAM2 DAB2IP DAD1 DAP3 DBF4B DBR1 DCAF11 DCAF6 DCAKD DCBLD2 DCC DCLK1 DDHD1 DDOST DDR1 DDT DDX1 DDX19A DDX19B DDX41 DDX42 DECR1 DELE1 DENND4A DENND4C DGCR8 DGKB DGKH DGUOK DHFR DHRS4L2 DHX15 DHX16 DHX29 DHX33 DHX8 DHX9 DIP2A DKC1 DLG1 DLG4 DLG5 DLGAP1 DLST DMD DMXL1 DMXL2 DNAAF11 DNAAF9 DNAH6 DNAH7 DNAJA2 DNAJB11 DNAJC10 DNAJC11 DNAJC13 DNAJC15 DNAJC3 DNALI1 DNM1 DNM1L DNM2 DNM3 DNMT3A DOCK10 DOCK11 DOCK5 DOCK7 DOCK8 DOCK9 DPP10 DPP6 DPP8 DPP9 DPY19L4 DPYSL5 DRC4 DRC9 DSCAM DST DTNB DVL3 DYNC1H1 DYNC1I1 DYNC2H1 DYNC2I1 DYNLT1 DYNLT3 DYSF DZIP1 DZIP3 E2F3 EAF1 EAF2 EBNA1BP2 ECE1 ECE2 EDEM3 EFEMP1 EFHD1 EGFR EHBP1 EHMT2 EIF1 EIF2AK2 EIF2AK3 EIF2B3 EIF3C EIF3CL EIF3E EIF3L EIF4B EIF4ENIF1 EIF4G2 EIF4G3 EIF5B ELAC2 ELAPOR1 ELAVL3 ELK4 ELL2 ELMO1 ELOA ELP2 ELP3 ELP6 EMC1 ENG ENTPD3 ENTPD4 ENTPD5 EPB41L1 EPB41L3 EPHA7 EPHB2 EPHX2 EPN1 EPS15L1 ERBIN ERCC3 ERCC5 ERCC6 ERCC6L2 ERGIC3 ERLIN2 ERMN ERO1A ESRRG ETF1 ETFDH ETNK2 ETV1 EVI5 EVL EWSR1 EXOC2 EXOC3 EXOC4 EXOC7 EYA2 EZH1 FAM117B FAM133B FAM13B FAM13C FAM149A FAM229B FAM234B FAM91A1 FARP1 FARP2 FAS FASN FAT3 FBRS FBXL4 FBXO21 FERMT2 FEZ2 FGF14 FGFR3 FH FIP1L1 FKBP15 FKBP4 FLII FLNA FLNB FLOT1 FMN2 FMNL2 FNDC3A FNDC3B FOCAD FOXJ3 FRA10AC1 FRMPD3 FRMPD4 FRY FSTL5 FUBP3 FUT8 FXR1 FYN G2E3 G3BP1 GAB2 GABBR1 GABBR2 GABRA2 GABRA4 GABRB3 GAD2 GALC GALNT1 GALNT13 GALNT15 GALNT16 GANC GAREM1 GARNL3 GARS1 GATC GATM GBF1 GBP3 GCC2 GCN1 GDAP1 GDI2 GFM2 GGA3 GIGYF2 GINM1 GIT1 GIT2 GLCCI1 GLDC GLDN GLE1 GLG1 GLI3 GLOD4 GLS2 GLT8D1 GLUD1 GNAI3 GNAO1 GNB1 GNG7 GNL3 GNPNAT1 GNPTAB GNS GOLGA1 GOLGA2 GOLGA4 GOLGA5 GOLGA7 GOLGA8A GOLGA8B GOLGA8O GOLGA8Q GOLGB1 GOLIM4 GOLPH3L GON4L GOPC GORASP2 GPBP1L1 GPC5 GPD2 GPHN GPHRA GPKOW GPN1 GPNMB GPR108 GPR158 GPSM2 GPX1 GPX4 GRAMD1B GRB10 GRB2 GREB1 GRIK4 GRIN1 GSK3B GSTM3 GSTM4 GSTM5 GSTT2 GSTT2B GTF2A2 GTF2H2C GTF2H3 GTF2IRD2 GTF3A GTF3C1 GTPBP10 GTPBP4 GTPBP6 GUCY1B1 GUF1 HARS1 HBA1 HBA2 HBS1L HCFC1 HDAC5 HDDC2 HDGFL2 HEATR5B HEBP1 HECTD1 HECTD4 HELZ HERC1 HERC2 HEXB HGS HIBCH HID1 HIF1AN HIKESHI HINT1 HIVEP1 HLA-A HLA-B HLA-C HLA-DPB1 HLA-DRB1 HMBOX1 HMCES HNRNPA3 HNRNPH1 HNRNPM HNRNPU HOOK1 HOOK3 HP1BP3 HPS1 HPS3 HRAS HS2ST1 HSD17B14 HSD17B4 HSP90AA1 HSP90AB1 HSP90B1 HSPA4 HSPH1 HTATSF1 HUS1 HYDIN IBTK IDH3A IFITM3 IFRD1 IFT122 IFT172 IFT38 IFT43 IFT52 IFT74 IFT80 IGF1R IGF2R IL11RA IL1RAP ILF3 IMMT INF2 ING3 INO80 INPP4A INPP5D INSIG1 INTS1 INTS13 INTS6 INTS6L IPO13 IPO5 IQSEC3 IRAG1 IST1 ITCH ITGA1 ITGA3 ITGAX ITGB1BP1 ITGB8 ITIH5 ITM2C ITPR1 ITPR2 ITPRID1 ITSN1 JAG1 JAKMIP1 JAKMIP2 JUP KANK1 KARS1 KAT14 KCNIP2 KCNN1 KCTD17 KDM1A KDM4A KDM4C KDM5A KGD4 KHDC4 KHSRP KIAA0319 KIAA0319L KIAA0586 KIAA0753 KIAA1671 KIF13A KIF16B KIF1A KIF21A KIF2A KIF3A KIF5B KIF5C KIF9 KIN KLC2 KLHDC1 KLHDC3 KLHL4 KLHL5 KLHL7 KMT2C KMT2D KMT2E KMT5B KPNA4 KPTN KTN1 L1CAM L3MBTL4 LAMA2 LAMA4 LAMP1 LARGE1 LARP4B LARP7 LASP1 LCMT1 LEO1 LGALS8 LGI3 LHPP LIMK1 LIMS1 LIPE LITAF LLGL1 LMLN LMNA LMTK2 LNPEP LNX1 LONP2 LPCAT2 LPIN2 LRCH3 LRIG1 LRP1 LRP1B LRP6 LRP8 LRPPRC LRRC34 LRRC37A LRRC37A2 LRRC37B LRRC40 LRRC42 LRRC47 LRRC49 LRRC59 LRRC8B LRSAM1 LSG1 LSM14A LSM5 LTAP1 LTBP1 LUC7L LUC7L3 LYNX1 LYRM2 LYST LZIC LZTFL1 MACF1 MACO1 MADD MAGI1 MAGI2 MAN1A2 MAN2A1 MANBA MAOA MAP2K5 MAP3K12 MAP3K5 MAP4K3 MAP4K4 MAP4K5 MAP7 MAP7D2 MAPDA MAPK8IP3 MAPK9 MAPRE1 MAPRE2 MAPT MARCHF7 MARK4 MAST3 MAST4 MBD5 MBOAT2 MBTD1 MBTPS1 MCEE MCM3AP MCM5 MCMBP MCTP1 MCTS1 MDN1 MED12 MED12L MED13 MED14 MED16 MED23 MED24 MED28 MED6 MEF2A MEGF10 MERTK MEST METRN METTL25 METTL26 MFN2 MGA MGLL MIA3 MICAL3 MINDY2 MINK1 MKLN1 MLC1 MLF2 MLH3 MMAB MOBP MOG MORF4L1 MPHOSPH10 MPND MPRIP MRFAP1 MRPL2 MRPL21 MRPL24 MRPL4 MRPL43 MRPS18A MRPS23 MRPS35 MRRF MRS2 MRTFB MSH3 MSI2 MSMO1 MSTO1 MT1E MT1G MT2A MTHFD2 MTM1 MTMR10 MTMR4 MTOR MTR MTREX MTRR MTUS1 MTX1 MTX2 MYBPC1 MYCBP2 MYH10 MYH11 MYH9 MYNN MYO10 MYO1B MYO5A MYO9A MYOM1 MYSM1 MYT1L MZT2A NAALAD2 NACC2 NADK2 NAE1 NAIP NANS NAP1L4 NAPA NARS1 NASP NBAS NBEA NBEAL1 NBPF1 NBR1 NCAM1 NCAM2 NCBP1 NCBP2 NCDN NCKAP5 NCKIPSD NCOR1 NCOR2 NCS1 NDRG1 NDRG2 NDUFA11 NDUFA2 NDUFAF1 NDUFAF6 NDUFB1 NDUFB2 NDUFS1 NDUFS5 NDUFV2 NEB NEBL NEDD4L NEK4 NEK7 NELL2 NEO1 NF1 NF2 NFASC NFATC3 NFIC NFKBIA NFU1 NFXL1 NFYC NGEF NHERF1 NIN NIPBL NIT2 NKIRAS1 NLK NLN NLRP1 NME7 NMRK1 NOAZFP NOMO3 NOP53 NOP56 NPEPPS NPHP3 NPIPA1 NPIPA8 NPIPB11 NPIPB12 NPIPB13 NPIPB2 NQO2 NR3C2 NRCAM NRDC NRIP2 NRXN3 NSA2 NSD1 NSD3 NSF NSFL1C NSG1 NSG2 NSMAF NSRP1 NT5C2 NUB1 NUCB1 NUCB2 NUCKS1 NUCLEOLIN NUDCD1 NUDT14 NUMB NUP107 NUP205 NUP214 NUP35 NUP93 OFD1 OGDH OGFR OLFM1 OMG OPCML OPTN ORC4 OSBP2 OSBPL11 OSBPL1A OSBPL2 OSBPL6 OSBPL8 OTOF OXA1L P4HTM PA2G4 PACC1 PACS2 PAF1 PAFAH1B3 PAICS PAK1 PAK2 PAM PAPOLG PARD3 PARD3B PARL PARP2 PARP4 PARVA PASK PATJ PATL1 PATZ1 PAXBP1 PBRM1 PCDH15 PCF11 PCLO PCM1 PCMT1 PCMTD1 PCNT PCNX4 PCSK1N PCYT1A PDCD6IP PDE1A PDE1C PDE2A PDE3A PDE4B PDE4DIP PDE8B PDE9A PDGFA PDGFRA PDIA2 PDIA4 PDK2 PDLIM7 PDS5A PDS5B PDXDC1 PDZD11 PDZD2 PEPD PER3 PEX13 PEX16 PEX5L PEX6 PFN1 PGD PGLS PHACTR1 PHB1 PHF1 PHF14 PHF2 PHF21A PHGDH PHIP PHKB PHYKPL PI4KA PIAS2 PIAS3 PIBF1 PID1 PIGU PIKFYVE PILRB PIP4K2A PIP5K1A PIP5K1C PIR PITPNB PITRM1 PJA2 PLCB1 PLCB4 PLD3 PLD5 PLEKHA1 PLEKHA5 PLEKHB1 PLEKHH2 PLEKHO1 PLOD1 PLPP1 PLPPR1 PLS3 PLSCR4 PLXNA4 PLXNB3 PMS2 PNN PNPLA4 PNPO POC1B POLDIP3 POLR1A POLR2B POLR2E POLR2J POLR3C POMZP3 PPA1 PPCS PPFIA1 PPFIA2 PPFIBP2 PPID PPIH PPIL2 PPIL3 PPIL4 PPIP5K1 PPP1R12A PPP1R12B PPP1R12C PPP1R13B PPP1R1A PPP1R3C PPP1R9A PPP2R1B PPP2R2C PPP2R5A PPP3CA PPP4R1 PPP6R1 PPP6R2 PPT1 PPWD1 PRDM2 PREPL PREX1 PREX2 PRKCA PRKCB PRKCI PRKCSH PRKCZ PRKD3 PRKDC PRKG1 PRKRA PRKRIP1 PRMT1 PRMT5 PRP4K PRPF40A PRPF6 PRPF8 PRRC2A PRTFDC1 PRUNE2 PSAP PSD3 PSIP1 PSMA3 PSMA4 PSMA7 PSMB6 PSMC6 PSMD13 PSMD2 PSMD4 PSMD8 PTCD3 PTDSS1 PTEN PTGDS PTGR1 PTK2 PTK2B PTMA PTPN12 PTPN13 PTPN5 PTPRA PTPRD PTPRF PTPRK PTPRM PTPRN PTPRN2 PTPRS PXK PYCR2 PYGB QKI QSER1 R3HDM4 RAB11A RAB11FIP4 RAB28 RAB31 RAB7A RABEP1 RABEPK RABGGTB RAC1 RACK1 RAD17 RAD23B RAF1 RALGAPA1 RALGAPB RALGPS1 RALGPS2 RALYL RANBP2 RANBP9 RANGAP1 RAPGEF2 RAPGEF3 RAPGEF4 RAPGEF5 RAPGEF6 RAPH1 RARS1 RASA4B RASAL2 RASGRP3 RASL12 RB1 RBBP7 RBFOX3 RBL2 RBM25 RBM26 RBM3 RBM33 RBM39 RBM6 RBMS3 RBMX2 RC3H2 RCBTB2 RCL1 REEP3 RELCH RELN REPS1 REPS2 RER1 RERE RESP18 RFC1 RFFL RFK RFX4 RGN RGPD5 RGPD6 RGS12 RGS14 RGS5 RGS7 RHBDD1 RHOT1 RIC8B RIF1 RILP RIN2 RIOK1 RIOK2 RLF RMC1 RMDN3 RNF14 RNF141 RNF157 RNF168 RNF180 RNF19A RNF20 RNF213 RNF220 RNF8 ROBO1 ROBO2 ROCK2 ROGDI RPAIN RPAP1 RPL12 RPL21 RPL24 RPL28 RPL35A RPL36AL RPL4 RPL6 RPL7A RPL7L1 RPL9 RPLP2 RPN1 RPN2 RPP21 RPRD2 RPS15A RPS20 RPS24 RPS25 RPS26 RPS27A RPS27L RPS28 RPS29 RPS6KA3 RPS6KA6 RPS7 RPS8 RPSA RPUSD3 RRN3 RRP36 RRP8 RSPO4 RSPRY1 RTF1 RTL8A RTN1 RTN3 RUBCN RUSC2 RYR2 RYR3 S100A13 S100B S100PBP SAAL1 SACS SAFB SAFB2 SAMD4A SAMD4B SAMM50 SANBR SAP130 SAP18 SAR1B SARS1 SASH1 SAV1 SBF1 SBF2 SCAF8 SCAMP5 SCAP SCAPER SCFD1 SCIN SCLT1 SCMH1 SCN2B SCN3A SCRG1 SCRN1 SDC3 SDCCAG8 SDE2 SDHAF2 SEC16A SEC23B SEC62 SEL1L SELENOT SEMA5A SEMA6A SEMA6D SENP2 SENP6 SEPTIN10 SEPTIN11 SEPTIN3 SEPTIN4 SEPTIN7 SERBP1 SERF1A SERF1B SERINC3 SERPINB6 SERPING1 SESN3 SESTD1 SET SEZ6L2 SF3A3 SFSWAP SFT2D2 SFXN3 SGIP1 SGPL1 SGTA SH3BGR SH3GL2 SH3GL3 SH3KBP1 SH3TC2 SH3YL1 SIK3 SIPA1L1 SIPA1L2 SIRPA SIRT2 SKIC3 SKP1 SLAIN1 SLC12A6 SLC24A3 SLC25A14 SLC25A17 SLC25A18 SLC25A23 SLC25A26 SLC25A39 SLC30A9 SLC35A5 SLC35B1 SLC35B3 SLC38A1 SLC38A2 SLC38A3 SLC38A6 SLC44A2 SLC4A3 SLC4A4 SLC4A7 SLC4A8 SLC5A11 SLC6A12 SLC7A5 SLC8A1 SLC9A7 SLC9D1 SLCO1A2 SLIT3 SLK SLMAP SLTM SMAP1 SMARCA4 SMARCAD1 SMARCC2 SMARCE1 SMC1A SMC2 SMCHD1 SMDT1 SMG7 SMURF2 SND1 SNRK SNRNP27 SNRNP40 SNRNP48 SNRPA1 SNRPD2 SNRPE SNTG1 SNX13 SNX14 SNX19 SNX29 SNX32 SNX4 SORBS1 SORBS3 SORCS3 SORL1 SORT1 SOS2 SOX10 SPAG7 SPART SPATA20 SPATA7 SPDL1 SPEN SPOP SPRED1 SPRED2 SPRING1 SPRYD7 SRD5A3 SREBF1 SREBF2 SREK1IP1 SRP14 SRP68 SRPX SRRM1 SRRM2 SRSF12 SRSF3 SSB SSBP3 SSBP4 SSRP1 SST SSU72 SSX2IP ST20-MTHFS STAG1 STAG2 STAM STAMBPL1 STARD13 STAU1 STAU2 STK3 STK33 STK38L STK39 STMN4 STN1 STON2 STRADB STRAP STRBP STRN3 STX5 STXBP5 SUCLG1 SULT1A1 SUMF1 SUMO1 SUMO3 SUN1 SUN2 SUPT16H SUPT20H SUPT6H SURF1 SV2B SVBP SYN2 SYNE1 SYNE2 SYNJ1 SYNJ2 SYNJ2BP SYT1 SYTL4 SYTL5 SYVN1 TAB2 TAB3 TAGLN3 TALDO1 TANC1 TAOK2 TAOK3 TARS1 TARS2 TASOR TASOR2 TASP1 TBC1D1 TBC1D14 TBC1D17 TBC1D19 TBC1D4 TBCB TBCEL TBCK TBL1XR1 TBP TCEAL7 TCF12 TCF25 TCF7L2 TCN2 TDRD3 TECPR2 TENM2 TENM3 TENT4A TET1 TFEB TFG TFIP11 THBS2 THBS4 THOC5 THRA THYN1 TIA1 TIMCC TIMM13 TIPIN TIPRL TJP2 TLE4 TLK2 TLN2 TM7SF2 TMEM106B TMEM130 TMEM131 TMEM131L TMEM14B TMEM150C TMEM165 TMEM176A TMEM181 TMEM209 TMEM214 TMEM219 TMEM237 TMEM255A TMEM47 TMEM63A TMEM63B TMEM94 TMF1 TMOD3 TMTC3 TMX3 TNC TNIK TNPO2 TNPO3 TNR TNRC18 TNRC6B TNRC6C TNS2 TOM1 TOP3A TOR1AIP1 TOR1AIP2 TP53BP1 TPGS2 TPM2 TPP2 TPR TRAK2 TRAPPC10 TRAPPC11 TRAPPC13 TRAPPC8 TRAPPC9 TRIM24 TRIM28 TRIM41 TRIM9 TRIOBP TRIP11 TRIP12 TRMT1 TRMT1L TRMT44 TRO TRPC1 TRPM2 TRPM3 TSPOAP1 TTBK2 TTC3 TTC39B TTC39C TTC7B TTLL1 TTLL5 TTN TTYH2 TUBA1A TUBA1C TUBG1 TUBG2 TUBGCP2 TUBGCP4 TULP3 TUT4 TUT7 TVP23C TXN2 UAP1 UBA2 UBA3 UBA6 UBAP2L UBC UBE2F UBE2I UBE2M UBE2O UBE2V1 UBL5 UBLCP1 UBN2 UBQLN1 UBR2 UBR3 UBR4 UBR5 UBR7 UBXN6 UBXN7 UCHL5 UCKL1 UFD1 UFL1 UGGT1 UGP2 UHMK1 ULK1 ULK3 UNC13A UNC13B UNC50 UNC79 UPF1 UPF3A UPRT UQCRB URB1 UROS USB1 USF2 USP10 USP12 USP14 USP2 USP20 USP22 USP24 USP31 USP34 USP40 USP42 USP45 USPL1 UTP18 UTP25 UTP4 UTRN VAMP3 VAPB VASH1 VAV2 VCP VDAC1 VEGFA VILL VIRMA VPS11 VPS13A VPS13B VPS13C VPS13D VPS26A VPS36 VPS37A VPS39 VPS50 VPS53 VPS54 VPS8 VRK3 VSTM2A VTI1A VWF WASF2 WASF3 WASHC2A WASHC2C WASHC4 WASHC5 WDFY3 WDR11 WDR17 WDR19 WDR35 WDR46 WDR48 WDR7 WDR77 WFS1 WNK1 WRN WWC3 WWP1 WWP2 XAB2 XPO1 XPO5 XPO6 XRCC1 XRCC5 XRN1 XRN2 YARS1 YEATS2 YIPF1 YIPF2 YPEL5 YTHDF2 YY1AP1 ZBTB20 ZBTB4 ZC3H11A ZC3H18 ZC3H3 ZC3HAV1 ZCCHC7 ZDHHC2 ZDHHC20 ZDHHC5 ZDHHC9 ZEB1 ZFAND5 ZFC3H1 ZFP62 ZFR ZFYVE21 ZMPSTE24 ZMYM4 ZMYM6 ZNF12 ZNF143 ZNF207 ZNF302 ZNF426 ZNF506 ZNF512 ZNF532 ZNF577 ZNF614 ZNF638 ZNF841 ZNF880 ZNFX1 ZNG1A ZP3 ZRANB1

Column: 41467_2020_14483_MOESM7_ESM.xlsx-exex_eQTL_sup_3-gene_symbol
Caption: Supplementary Data 4
Genes (2027): AADAT AAK1 AARS1 AATF ABCA1 ABCA2 ABCA8 ABCC9 ABCF1 ABHD12B ABHD17A ABI3BP ACACA ACACB ACADM ACAT2 ACBD5 ACHE ACSL3 ACSS1 ACTL6B ACTN2 ACTN4 ACTR2 ADAMTSL3 ADCY3 ADD1 ADGRB3 ADGRG1 ADGRL1 ADGRL3 ADGRV1 AFDN AFF4 AFG2A AFG3L2 AFMID AFTPH AGAP4 AGAP6 AGFG1 AGGF1 AGL AGO1 AGO3 AGPAT3 AGPS AGT AHCYL1 AHI1 AIDA AIF1L AK4 AKAP11 AKAP13 AKAP9 AKR1B1 AKR1C1 ALDH1A1 ALDH3A2 ALDH6A1 ALDH7A1 ALDOA ALDOC ALG9 ALOX5AP ALS2 AMFR AMMECR1L AMPD3 AMPH AMZ2 ANAPC1 ANK2 ANKRD12 ANKRD18A ANKRD26 ANKRD28 ANKRD36 ANKRD36B ANKRD36C ANKRD55 ANKRD6 ANKS1A ANKS1B ANKS3 ANKS6 ANLN ANO3 ANO5 ANO6 ANO8 ANOS1 ANP32E ANTXR1 ANXA1 ANXA11 ANXA5 AP1AR AP1B1 AP2A1 AP2B1 AP2M1 AP2S1 AP3D1 AP3S2 APBA1 APLP2 APOC1 APP APPBP2 APPL2 ARAP2 ARFGEF1 ARFGEF3 ARFIP2 ARHGAP20 ARHGAP23 ARHGAP26 ARHGAP35 ARHGEF10 ARHGEF11 ARHGEF12 ARHGEF4 ARHGEF6 ARHGEF7 ARID2 ARIH2 ARL1 ARL17A ARL17B ARMC8 ARNT ARNT2 ASAP1 ASB13 ASCC2 ASIC2 ASPA ASPH ASPSCR1 ASRGL1 ASS1 ASTN2 ATAD1 ATAD2B ATF6B ATG12 ATG2B ATG7 ATG9A ATIC ATM ATMIN ATN1 ATP10D ATP11A ATP13A2 ATP13A3 ATP13A4 ATP1A1 ATP1A2 ATP1A3 ATP1B3 ATP2B2 ATP2B4 ATP2C1 ATP5PB ATP5PF ATP5PO ATP6V0A1 ATP6V0B ATP6V1E1 ATP6V1G1 ATP8A1 ATP9A ATPAF2 ATRN ATXN7L1 AXL AZIN1 B3GLCT BABAM2 BACE1 BACH1 BAG6 BAP1 BAZ2B BBX BCAP29 BCAP31 BCAS1 BCAS3 BCAT1 BCCIP BCKDHB BCLAF1 BCO2 BECN1 BEND6 BEX1 BIN1 BIRC6 BLTP1 BLTP2 BMPR1A BMPR2 BPTF BRCC3 BRK1 BROX BRSK2 BRWD1 BSPRY BUD31 BZW1 C19orf53 C1QBP C1orf54 C2CD2 C2CD5 C2orf80 C3 C4A C4B C6orf141 C8orf76 C9orf78 CA14 CABIN1 CABLES1 CACNA1A CACNA1C CACNA1I CACNA2D1 CACNA2D3 CACNB2 CADPS2 CALD1 CALR CAMK1D CAMK2A CAMK2B CAMK2D CAMKK1 CAMKK2 CAMSAP1 CAMTA2 CANX CAP2 CAPN2 CAPN7 CARM1 CARMIL1 CAST CAT CBFB CBL CBLL1 CC2D1B CCDC112 CCDC125 CCDC146 CCDC25 CCDC30 CCDC32 CCDC39 CCDC43 CCDC47 CCDC7 CCDC88A CCDC93 CCM2 CCNC CCND1 CCNE2 CCNI CCNK CCNT1 CCNT2 CCP110 CCT2 CCT4 CCZ1 CCZ1B CD22 CD302 CD46 CD81 CDC16 CDC40 CDC42BPA CDC42BPB CDC50A CDC73 CDH2 CDH23 CDH4 CDH8 CDIPT CDK12 CDK20 CDK5RAP2 CDKL5 CDO1 CELF1 CELF2 CENATAC CENPC CEP104 CEP112 CEP128 CEP170 CEP192 CEP20 CEP290 CEP295 CEP350 CEP43 CEP78 CEP85L CERS4 CERS6 CFAP20 CFAP263 CHCHD2 CHD2 CHD3 CHD4 CHD6 CHD7 CHIC1 CHM CHN1 CHORDC1 CHRDL1 CHST1 CIRSR CIZ1 CKAP5 CKMT1A CKMT1B CLASP1 CLASP2 CLCC1 CLCN6 CLDN1 CLIP1 CLIP4 CLK3 CLNS1A CLOCK CLPB CLPP CLPTM1 CLSTN1 CLTB CLTC CLUH CMSS1 CNKSR2 CNOT1 CNOT10 CNOT11 CNOT3 CNTFR CNTLN CNTNAP3 COBL COG3 COG4 COG5 COG6 COG7 COL9A3 COLEC12 COMMD7 COPB1 COPB2 COPG2 COPS6 COPZ1 COQ3 COQ9 COX6C CPD CPEB4 CPLANE1 CPNE1 CPNE2 CPNE4 CPNE5 CPNE6 CPSF6 CPVL CRABP1 CRAT CRBN CREB3 CREBBP CRISPLD1 CRLS1 CRMP1 CRNKL1 CRTC3 CRYL1 CRYZL1 CSDE1 CSF1R CSGALNACT2 CSMD3 CSNK2B CSPP1 CSRP1 CSRP2 CTCF CTIF CTNNA2 CTNNA3 CTPS1 CTR9 CTSL CTTN CUL1 CUL4A CUTC CWC15 CWC22 CWC25 CXCL16 CXorf38 CYFIP2 CYLD CYP27A1 CYSTM1 CYTH1 DAAM1 DAAM2 DAB2IP DAD1 DAP3 DBF4B DBR1 DCAF11 DCAF6 DCAKD DCBLD2 DCC DCLK1 DDHD1 DDOST DDR1 DDT DDX1 DDX19A DDX19B DDX41 DDX42 DECR1 DELE1 DENND4A DENND4C DGCR8 DGKB DGKH DGUOK DHFR DHRS4L2 DHX15 DHX16 DHX29 DHX33 DHX8 DHX9 DIP2A DKC1 DLG1 DLG4 DLG5 DLGAP1 DLST DMD DMXL1 DMXL2 DNAAF11 DNAAF9 DNAH6 DNAH7 DNAJA2 DNAJB11 DNAJC10 DNAJC11 DNAJC13 DNAJC15 DNAJC3 DNALI1 DNM1 DNM1L DNM2 DNM3 DNMT3A DOCK10 DOCK11 DOCK5 DOCK7 DOCK8 DOCK9 DPP10 DPP6 DPP8 DPP9 DPY19L4 DPYSL5 DRC4 DRC9 DSCAM DST DTNB DVL3 DYNC1H1 DYNC1I1 DYNC2H1 DYNC2I1 DYNLT1 DYNLT3 DYSF DZIP1 DZIP3 E2F3 EAF1 EAF2 EBNA1BP2 ECE1 ECE2 EDEM3 EFEMP1 EFHD1 EGFR EHBP1 EHMT2 EIF1 EIF2AK2 EIF2AK3 EIF2B3 EIF3C EIF3CL EIF3E EIF3L EIF4B EIF4ENIF1 EIF4G2 EIF4G3 EIF5B ELAC2 ELAPOR1 ELAVL3 ELK4 ELL2 ELMO1 ELOA ELP2 ELP3 ELP6 EMC1 ENG ENTPD3 ENTPD4 ENTPD5 EPB41L1 EPB41L3 EPHA7 EPHB2 EPHX2 EPN1 EPS15L1 ERBIN ERCC3 ERCC5 ERCC6 ERCC6L2 ERGIC3 ERLIN2 ERMN ERO1A ESRRG ETF1 ETFDH ETNK2 ETV1 EVI5 EVL EWSR1 EXOC2 EXOC3 EXOC4 EXOC7 EYA2 EZH1 FAM117B FAM133B FAM13B FAM13C FAM149A FAM229B FAM234B FAM91A1 FARP1 FARP2 FAS FASN FAT3 FBRS FBXL4 FBXO21 FERMT2 FEZ2 FGF14 FGFR3 FH FIP1L1 FKBP15 FKBP4 FLII FLNA FLNB FLOT1 FMN2 FMNL2 FNDC3A FNDC3B FOCAD FOXJ3 FRA10AC1 FRMPD3 FRMPD4 FRY FSTL5 FUBP3 FUT8 FXR1 FYN G2E3 G3BP1 GAB2 GABBR1 GABBR2 GABRA2 GABRA4 GABRB3 GAD2 GALC GALNT1 GALNT13 GALNT15 GALNT16 GANC GAREM1 GARNL3 GATC GATM GBF1 GBP3 GCC2 GCN1 GDAP1 GDI2 GFM2 GGA3 GIGYF2 GINM1 GIT1 GIT2 GLCCI1 GLDC GLDN GLE1 GLG1 GLI3 GLOD4 GLS2 GLT8D1 GLUD1 GNAI3 GNAO1 GNB1 GNG7 GNL3 GNPNAT1 GNPTAB GNS GOLGA1 GOLGA2 GOLGA4 GOLGA5 GOLGA7 GOLGA8A GOLGA8B GOLGA8O GOLGA8Q GOLGB1 GOLIM4 GOLPH3L GON4L GOPC GORASP2 GPBP1L1 GPC5 GPD2 GPHN GPHRA GPKOW GPN1 GPNMB GPR108 GPR158 GPSM2 GPX1 GPX4 GRAMD1B GRB10 GRB2 GREB1 GRIK4 GRIN1 GSK3B GSTM3 GSTM4 GSTM5 GSTT2 GSTT2B GTF2A2 GTF2H2C GTF2H3 GTF2I GTF2IRD2 GTF3A GTF3C1 GTPBP10 GTPBP4 GTPBP6 GUCY1B1 GUF1 HARS1 HBA1 HBA2 HBS1L HCFC1 HDAC5 HDDC2 HDGFL2 HEATR5B HEBP1 HECTD1 HECTD4 HELZ HERC1 HERC2 HEXB HFE HGS HIBCH HID1 HIF1AN HIKESHI HINT1 HIVEP1 HLA-A HLA-B HLA-C HLA-DPB1 HLA-DRB1 HMBOX1 HMCES HNRNPA3 HNRNPH1 HNRNPM HNRNPU HOOK1 HOOK3 HP1BP3 HPS1 HPS3 HRAS HS2ST1 HSD17B14 HSD17B4 HSP90AA1 HSP90AB1 HSP90B1 HSPA4 HSPH1 HTATSF1 HUS1 HYDIN IBTK IDH3A IFITM3 IFRD1 IFT122 IFT172 IFT38 IFT43 IFT52 IFT74 IFT80 IGF1R IGF2R IL11RA IL1RAP ILF3 IMMT INF2 ING3 INO80 INPP4A INPP5D INSIG1 INTS1 INTS13 INTS6 INTS6L IPO13 IPO5 IQSEC3 IRAG1 IST1 ITCH ITGA1 ITGA3 ITGAX ITGB1BP1 ITGB8 ITIH5 ITM2C ITPR1 ITPR2 ITPRID1 ITSN1 JAG1 JAKMIP1 JAKMIP2 JUP KANK1 KARS1 KCNIP2 KCTD17 KDM1A KDM4A KDM4C KDM5A KGD4 KHDC4 KHSRP KIAA0319 KIAA0319L KIAA0586 KIAA0753 KIAA1671 KIF13A KIF16B KIF1A KIF21A KIF2A KIF3A KIF5B KIF5C KIF9 KIN KLC2 KLHDC1 KLHDC3 KLHL4 KLHL5 KLHL7 KMT2C KMT2E KMT5B KPNA4 KPTN KTN1 L1CAM L3MBTL4 LAMA2 LAMA4 LAMP1 LARGE1 LARP4B LARP7 LASP1 LCMT1 LEO1 LGALS8 LGI3 LHPP LIMK1 LIMS1 LIPE LITAF LLGL1 LMLN LMNA LMTK2 LNPEP LNX1 LONP2 LPCAT2 LPIN2 LRCH3 LRIG1 LRP1 LRP1B LRP6 LRP8 LRPPRC LRRC34 LRRC37A LRRC37A2 LRRC37B LRRC40 LRRC42 LRRC47 LRRC49 LRRC59 LRRC8B LRSAM1 LSG1 LSM14A LSM5 LTAP1 LTBP1 LUC7L LUC7L3 LYNX1 LYRM2 LYST LZIC LZTFL1 MACF1 MACO1 MADD MAGI1 MAGI2 MAN1A2 MAN2A1 MANBA MAOA MAP2K5 MAP3K12 MAP3K5 MAP4K3 MAP4K4 MAP4K5 MAP7 MAP7D2 MAPDA MAPK8IP3 MAPK9 MAPRE1 MAPRE2 MAPT MARK4 MAST3 MAST4 MBD5 MBOAT2 MBTD1 MBTPS1 MCEE MCM3AP MCM5 MCMBP MCTP1 MCTS1 MDN1 MED12 MED12L MED13 MED14 MED16 MED23 MED24 MED28 MED6 MEF2A MEGF10 MERTK MEST METRN METTL25 METTL26 MFN2 MGA MGLL MIA3 MICAL3 MINDY2 MINK1 MKLN1 MLC1 MLF2 MLH3 MLLT6 MMAB MOBP MOG MORF4L1 MPHOSPH10 MPND MPRIP MRFAP1 MRPL2 MRPL21 MRPL24 MRPL4 MRPL43 MRPS18A MRPS21 MRPS23 MRPS35 MRRF MRS2 MRTFB MSH3 MSI2 MSMO1 MSTO1 MT1E MT1G MT2A MTHFD2 MTM1 MTMR10 MTMR4 MTOR MTR MTREX MTRR MTUS1 MTX1 MTX2 MYBPC1 MYCBP2 MYH10 MYH11 MYH9 MYNN MYO10 MYO1B MYO5A MYO9A MYOM1 MYSM1 MYT1L MZT2A NAALAD2 NACC2 NADK2 NAE1 NAIP NANS NAP1L4 NAPA NARS1 NASP NBAS NBEA NBEAL1 NBPF1 NBPF10 NBPF12 NBR1 NCAM1 NCAM2 NCBP1 NCBP2 NCDN NCKAP5 NCKIPSD NCOA4 NCOR1 NCOR2 NCS1 NDRG1 NDRG2 NDUFA11 NDUFA2 NDUFAF1 NDUFAF6 NDUFB1 NDUFB2 NDUFS1 NDUFS5 NDUFV2 NEB NEBL NEDD4L NEK4 NEK7 NELL2 NEO1 NF1 NF2 NFASC NFATC3 NFIC NFKBIA NFU1 NFXL1 NFYC NGEF NHERF1 NIN NIPBL NIT2 NKIRAS1 NLK NLN NLRP1 NME7 NMRK1 NOAZFP NOL12 NOMO3 NOP53 NOP56 NPEPPS NPHP3 NQO2 NR3C2 NRCAM NRDC NRIP2 NRXN3 NSA2 NSD1 NSD3 NSF NSFL1C NSG1 NSG2 NSMAF NSRP1 NT5C2 NUB1 NUCB1 NUCB2 NUCKS1 NUCLEOLIN NUDCD1 NUDT14 NUMB NUP107 NUP205 NUP214 NUP35 NUP93 OFD1 OGDH OGFR OLFM1 OMG OPCML OPTN ORC4 OSBP2 OSBPL11 OSBPL1A OSBPL2 OSBPL6 OSBPL8 OTOF OXA1L P4HTM PA2G4 PACC1 PACS2 PAF1 PAFAH1B3 PAICS PAK1 PAK2 PAM PAPOLG PARD3 PARD3B PARL PARP2 PARP4 PARVA PASK PATJ PATL1 PATZ1 PAXBP1 PBRM1 PCDH15 PCF11 PCLO PCM1 PCMT1 PCMTD1 PCNT PCNX4 PCSK1N PCYT1A PDCD6IP PDE1A PDE1C PDE2A PDE3A PDE4B PDE4DIP PDE8B PDE9A PDGFA PDGFRA PDIA2 PDIA4 PDK2 PDLIM7 PDS5A PDS5B PDXDC1 PDZD11 PDZD2 PEPD PER3 PEX13 PEX16 PEX5L PEX6 PFN1 PGD PGLS PHACTR1 PHB1 PHF1 PHF14 PHF2 PHF21A PHGDH PHIP PHKB PHYKPL PI4KA PIAS2 PIAS3 PIBF1 PID1 PIGU PIKFYVE PILRB PIP4K2A PIP4K2B PIP5K1A PIP5K1C PIR PITPNB PITRM1 PJA2 PLCB1 PLCB4 PLD3 PLD5 PLEKHA1 PLEKHA5 PLEKHB1 PLEKHH2 PLEKHO1 PLOD1 PLPP1 PLPPR1 PLS3 PLSCR4 PLXNA4 PLXNB3 PMS2 PNN PNPLA4 PNPO POC1B POLDIP3 POLR1A POLR2B POLR2E POLR2J POLR3C POM121C POMZP3 PPA1 PPCS PPFIA1 PPFIA2 PPFIBP2 PPID PPIH PPIL2 PPIL3 PPIL4 PPIP5K1 PPP1R12A PPP1R12B PPP1R12C PPP1R13B PPP1R1A PPP1R3C PPP1R9A PPP2R1B PPP2R2C PPP2R5A PPP3CA PPP4R1 PPP6R1 PPP6R2 PPT1 PPWD1 PRDM2 PREPL PREX1 PREX2 PRKCA PRKCB PRKCI PRKCSH PRKCZ PRKD3 PRKDC PRKG1 PRKRA PRKRIP1 PRMT1 PRMT5 PRP4K PRPF40A PRPF6 PRPF8 PRRC2A PRRC2B PRTFDC1 PRUNE2 PSAP PSD3 PSIP1 PSMA3 PSMA4 PSMA7 PSMB3 PSMB6 PSMC6 PSMD13 PSMD2 PSMD4 PSMD8 PTCD3 PTDSS1 PTEN PTGDS PTGR1 PTK2 PTK2B PTMA PTPN12 PTPN13 PTPN5 PTPRA PTPRD PTPRF PTPRK PTPRM PTPRN PTPRN2 PTPRS PXK PYCR2 PYGB QKI QSER1 R3HDM4 RAB11A RAB11FIP4 RAB28 RAB31 RAB7A RABEP1 RABEPK RABGGTB RAC1 RACK1 RAD17 RAD23B RAF1 RALGAPA1 RALGAPB RALGPS1 RALGPS2 RALYL RANBP2 RANBP9 RANGAP1 RAPGEF2 RAPGEF3 RAPGEF4 RAPGEF5 RAPGEF6 RAPH1 RARS1 RASA4B RASAL2 RASGRP3 RASL12 RB1 RBBP7 RBFOX3 RBL2 RBM25 RBM26 RBM3 RBM33 RBM39 RBM6 RBMS3 RBMX2 RC3H2 RCBTB2 RCL1 REEP3 RELCH RELN REPS1 REPS2 RER1 RERE RESP18 RFC1 RFFL RFK RFX4 RGN RGPD5 RGPD6 RGS12 RGS14 RGS5 RGS7 RHBDD1 RHOT1 RIC8B RIF1 RILP RIN2 RIOK1 RIOK2 RLF RMC1 RMDN3 RNF14 RNF141 RNF157 RNF168 RNF180 RNF19A RNF20 RNF213 RNF220 RNF8 ROBO1 ROBO2 ROCK2 ROGDI RPAIN RPAP1 RPL12 RPL21 RPL24 RPL28 RPL35A RPL36AL RPL4 RPL6 RPL7A RPL7L1 RPL9 RPLP2 RPN1 RPN2 RPP21 RPRD2 RPS15A RPS20 RPS24 RPS25 RPS26 RPS27A RPS27L RPS28 RPS29 RPS6KA3 RPS6KA6 RPS7 RPS8 RPSA RPUSD3 RRN3 RRP36 RRP8 RSPO4 RSPRY1 RTF1 RTL8A RTN1 RTN3 RUBCN RUSC2 RYR2 RYR3 S100A13 S100B S100PBP SAAL1 SACS SAFB SAFB2 SAMD4A SAMD4B SAMM50 SANBR SAP130 SAP18 SAR1B SASH1 SAV1 SBF1 SBF2 SCAF8 SCAMP5 SCAP SCAPER SCFD1 SCIN SCLT1 SCMH1 SCN2B SCN3A SCNM1 SCRG1 SCRN1 SDC3 SDCCAG8 SDE2 SDHAF2 SEC16A SEC23B SEC62 SEL1L SELENOT SEMA5A SEMA6A SEMA6D SENP2 SENP6 SERBP1 SERF1A SERF1B SERINC3 SERPINB6 SERPING1 SESN3 SESTD1 SET SEZ6L2 SF3A3 SFSWAP SFT2D2 SFXN3 SGIP1 SGPL1 SGTA SH3BGR SH3GL2 SH3GL3 SH3KBP1 SH3TC2 SH3YL1 SIK3 SIPA1L1 SIPA1L2 SIRPA SIRT2 SKIC3 SKP1 SLAIN1 SLC12A6 SLC24A3 SLC25A14 SLC25A17 SLC25A18 SLC25A23 SLC25A26 SLC25A39 SLC30A9 SLC35A5 SLC35B1 SLC35B3 SLC38A1 SLC38A2 SLC38A3 SLC38A6 SLC44A2 SLC4A3 SLC4A4 SLC4A7 SLC4A8 SLC5A11 SLC6A12 SLC7A5 SLC8A1 SLC9A7 SLC9D1 SLCO1A2 SLIT3 SLK SLMAP SLTM SMAP1 SMARCA4 SMARCAD1 SMARCC2 SMARCE1 SMC1A SMC2 SMCHD1 SMDT1 SMG7 SMURF2 SND1 SNRK SNRNP27 SNRNP40 SNRNP48 SNRPA1 SNRPD2 SNRPE SNTG1 SNURF SNX13 SNX14 SNX19 SNX29 SNX32 SNX4 SORBS1 SORBS3 SORCS3 SORL1 SORT1 SOS2 SOX10 SPAG7 SPART SPATA20 SPATA7 SPDL1 SPECC1L SPEN SPON1 SPOP SPRED1 SPRED2 SPRING1 SPRYD7 SRCIN1 SRD5A3 SREBF1 SREBF2 SREK1IP1 SRP14 SRP68 SRPX SRRM1 SRRM2 SRSF12 SRSF3 SSB SSBP3 SSBP4 SSRP1 SST SSU72 SSX2IP ST20-MTHFS STAG1 STAG2 STAM STAMBPL1 STARD13 STAU1 STAU2 STK3 STK33 STK38L STK39 STMN4 STN1 STON2 STRADB STRAP STRBP STRN3 STX5 STXBP5 SUCLG1 SULT1A1 SUMF1 SUMO1 SUMO3 SUN1 SUN2 SUPT16H SUPT20H SUPT6H SURF1 SV2B SVBP SYN2 SYNE1 SYNE2 SYNJ1 SYNJ2 SYNJ2BP SYNRG SYT1 SYTL4 SYTL5 SYVN1 TAB2 TAB3 TAGLN3 TALDO1 TANC1 TAOK2 TAOK3 TARS1 TARS2 TASOR TASOR2 TASP1 TBC1D1 TBC1D14 TBC1D17 TBC1D19 TBC1D4 TBC1D7 TBCB TBCEL TBCK TBL1XR1 TBP TCEAL7 TCF12 TCF25 TCF7L2 TCN2 TDRD3 TECPR2 TENM2 TENM3 TENT4A TET1 TFEB TFG TFIP11 THBS2 THBS4 THOC5 THRA THYN1 TIA1 TIMCC TIMM13 TIPIN TIPRL TJP2 TLE4 TLK2 TLN2 TM7SF2 TMEM106B TMEM130 TMEM131 TMEM131L TMEM14B TMEM150C TMEM165 TMEM176A TMEM181 TMEM209 TMEM214 TMEM219 TMEM237 TMEM255A TMEM47 TMEM63A TMEM63B TMEM94 TMF1 TMOD3 TMTC3 TMX3 TNC TNIK TNPO2 TNPO3 TNR TNRC18 TNRC6B TNRC6C TNS2 TOM1 TOP3A TOR1AIP1 TOR1AIP2 TP53BP1 TPGS2 TPM2 TPP2 TPR TRAK2 TRAPPC10 TRAPPC11 TRAPPC13 TRAPPC8 TRAPPC9 TRIM24 TRIM28 TRIM41 TRIM9 TRIOBP TRIP11 TRIP12 TRMT1 TRMT1L TRMT44 TRO TRPC1 TRPM2 TRPM3 TSPOAP1 TTBK2 TTC3 TTC39B TTC39C TTC7B TTLL1 TTLL5 TTN TTYH2 TUBA1A TUBA1C TUBG1 TUBG2 TUBGCP2 TUBGCP4 TUBGCP5 TULP3 TUT4 TUT7 TVP23C TXN2 UAP1 UBA2 UBA3 UBA6 UBAP2L UBC UBE2F UBE2I UBE2M UBE2O UBE2V1 UBL5 UBLCP1 UBN2 UBQLN1 UBR2 UBR3 UBR4 UBR5 UBR7 UBXN6 UBXN7 UCHL5 UCKL1 UFD1 UFL1 UGGT1 UGP2 UHMK1 ULK1 ULK3 UNC13A UNC13B UNC50 UNC79 UPF1 UPF3A UPRT UQCRB URB1 UROS USB1 USF2 USP10 USP12 USP14 USP2 USP20 USP22 USP24 USP31 USP34 USP40 USP42 USP45 USPL1 UTP18 UTP25 UTP4 UTRN VAMP3 VAPB VASH1 VAV2 VCP VDAC1 VEGFA VILL VIRMA VPS11 VPS13A VPS13B VPS13C VPS13D VPS26A VPS36 VPS37A VPS39 VPS50 VPS53 VPS54 VPS8 VRK3 VSTM2A VTI1A VWF WASF2 WASF3 WASHC2A WASHC2C WASHC4 WASHC5 WDFY3 WDR11 WDR17 WDR19 WDR35 WDR46 WDR48 WDR7 WDR77 WFS1 WNK1 WRN WWC3 WWP1 WWP2 XAB2 XPO1 XPO5 XPO6 XRCC1 XRCC5 XRN1 XRN2 YARS1 YEATS2 YIPF1 YIPF2 YPEL5 YTHDF2 YY1AP1 ZBTB20 ZBTB4 ZC3H11A ZC3H18 ZC3H3 ZC3HAV1 ZCCHC7 ZDHHC2 ZDHHC20 ZDHHC5 ZDHHC9 ZEB1 ZFAND5 ZFC3H1 ZFP62 ZFR ZFYVE21 ZMPSTE24 ZMYM4 ZMYM6 ZNF12 ZNF143 ZNF207 ZNF302 ZNF426 ZNF506 ZNF512 ZNF532 ZNF577 ZNF614 ZNF638 ZNF841 ZNF880 ZNFX1 ZNG1A ZP3 ZRANB1
